Paper: PMC10817366
Source: Rummagene, which extracts columns of genes from supplementary tables. Genes are given as human symbols even where the study used another organism, and not in the table's order.

Column: aging-16-205415-s001.xlsx-Gene_Symbol-Supplementary_Table_1_1934_OS-related_genes_the_relevance_score_4_0
Genes (1905): AARS1, AARS2, ABAT, ABCA1, ABCB1, ABCB10, ABCC1, ABCC2, ABCC3, ABCC8, ABCD1, ABCD3, ABHD12, ABHD5, ABL1, ABL2, ACAA1, ACAA2, ACACA, ACACB, ACAD10, ACAD11, ACAD8, ACAD9, ACADL, ACADM, ACADS, ACADSB, ACADVL, ACAN, ACAT1, ACE, ACE2, ACHE, ACO1, ACO2, ACOT8, ACOX1, ACOX2, ACP1, ACP5, ACSL3, ACSL4, ACTA1, ACTA2, ACTB, ACTC1, ACTG1, ACTN1, ACTN2, ADA, ADAM17, ADAMTS13, ADCY10, ADCY5, ADCYAP1, ADCYAP1R1, ADD1, ADH1A, ADH1B, ADH1C, ADH4, ADH5, ADH7, ADIPOQ, ADIPOR1, ADIPOR2, ADM, ADNP2, ADORA1, ADORA2A, ADORA2B, ADORA3, ADPRS, ADRB1, ADRB2, ADRB3, AGAP3, AGER, AGK, AGPS, AGRN, AGT, AGTR1, AGTR2, AHCY, AHCYL1, AHDC1, AHR, AHSP, AIFM1, AIFM2, AK4, AKAP9, AKR1A1, AKR1B1, AKR1C1, AKR1C2, AKR1C3, AKT1, AKT2, ALAD, ALB, ALDH1A1, ALDH1L1, ALDH2, ALDH3A1, ALDH3A2, ALDH3B1, ALDH5A1, ALDH7A1, ALDH9A1, ALDOA, ALKBH1, ALKBH2, ALOX12, ALOX15, ALOX5, ALOX5AP, ALPL, ALPP, AMACR, AMBP, AMPD1, AMPD3, AMY1A, ANG, ANGPT1, ANGPT2, ANK2, ANKRD2, ANXA1, ANXA2, ANXA5, AOC1, AOC3, AOX1, APAF1, APEH, APEX1, APLN, APOA1, APOA2, APOB, APOC3, APOD, APOE, APOH, APP, APTX, AQP1, AQP2, AR, ARG1, ARG2, ARL6IP5, ARNT, ARRB1, ARRB2, AS3MT, ASL, ASPH, ASS1, ATF1, ATF2, ATF3, ATF4, ATF6, ATF6B, ATG4B, ATG4D, ATG5, ATG7, ATG9B, ATM, ATOX1, ATP13A2, ATP1A1, ATP1A2, ATP1A3, ATP2A2, ATP2A3, ATP2B4, ATP5F1A, ATP5F1B, ATP5F1E, ATP5MK, ATP5PF, ATP7A, ATR, ATXN2, ATXN2L, AVP, AZIN2, B2M, BACE1, BACH1, BACH2, BAD, BAG3, BAG6, BAK1, BAX, BBC3, BCHE, BCKDHA, BCKDHB, BCL2, BCL2A1, BCL2L1, BCL2L11, BCL6, BCO2, BCS1L, BDH2, BDKRB1, BDKRB2, BDNF, BECN1, BGLAP, BID, BIRC5, BLVRA, BLVRB, BMI1, BMP2, BMP4, BMP6, BMPR2, BNIP3, BOLA3, BRAF, BRCA1, BRCA2, BRF2, BTD, C1QBP, C2orf69, C5AR1, C9orf72, CA3, CACNA1A, CACNA1C, CACNA1D, CACNA1S, CACNA2D1, CALB1, CALB2, CALCA, CALCRL, CALM1, CALM2, CALM3, CALR, CAMK1, CAMK2A, CAMK2G, CAMK4, CAMP, CANT1, CANX, CAPN1, CAPN2, CAPN3, CARS2, CASK, CASP1, CASP2, CASP3, CASP4, CASP6, CASP7, CASP8, CASP9, CASQ2, CAT, CAV1, CAV3, CBS, CCAR2, CCK, CCL11, CCL17, CCL2, CCL20, CCL3, CCL4, CCL5, CCN2, CCNA2, CCNB1, CCND1, CCNO, CCS, CD14, CD163, CD34, CD36, CD38, CD4, CD40, CD40LG, CD44, CD46, CD47, CD55, CD63, CD68, CD69, CD79A, CD80, CD86, CDC25C, CDC37, CDC42, CDH1, CDH5, CDK1, CDK2, CDK4, CDK5, CDK6, CDK9, CDKN1A, CDKN1B, CDKN2A, CDKN3, CEBPB, CERKL, CETP, CFH, CFL1, CFLAR, CFTR, CGAS, CGB5, CHAT, CHCHD10, CHCHD2, CHCHD3, CHCHD4, CHD6, CHEK1, CHEK2, CHGA, CHI3L1, CHKA, CHRM2, CHRNA4, CHRNE, CHUK, CIRBP, CKM, CLCN1, CLCN2, CLEC4A, CLN3, CLPB, CLU, CNR1, CNR2, CNTF, COA8, COG2, COL13A1, COL1A1, COL2A1, COL4A1, COMT, COQ2, COQ4, COQ9, COX10, COX14, COX4I1, COX4I2, COX5A, COX6A1, COX6A2, COX6B1, COX6C, COX7B, COX8A, COXFA4, CP, CPOX, CPS1, CPT1A, CPT1B, CPT1C, CPT2, CRAT, CREB1, CREB3, CREB3L1, CREB3L2, CREB3L3, CREBBP, CRH, CRHR1, CRHR2, CRP, CRYAA, CRYAB, CS, CSDE1, CSF1, CSF2, CSF3, CSK, CSN1S1, CSNK2A1, CST3, CSTB, CTH, CTLA4, CTNNB1, CTSB, CTSD, CTSG, CUL3, CX3CR1, CXCL1, CXCL10, CXCL12, CXCL16, CXCL2, CXCL8, CXCL9, CXCR2, CXCR3, CXCR4, CYB5A, CYB5B, CYB5R3, CYB5R4, CYBA, CYBB, CYC1, CYCS, CYGB, CYP11A1, CYP11B1, CYP11B2, CYP17A1, CYP19A1, CYP1A1, CYP1A2, CYP1B1, CYP20A1, CYP21A2, CYP24A1, CYP27A1, CYP27B1, CYP2A6, CYP2B6, CYP2C18, CYP2C19, CYP2C8, CYP2C9, CYP2D6, CYP2E1, CYP2J2, CYP2R1, CYP2U1, CYP3A4, CYP3A5, CYP3A7, CYP46A1, CYP4A11, CYP4F2, CYP4F8, CYP4V2, CYP51A1, CYP7A1, CYP7B1, DAO, DAPK1, DAXX, DBH, DBT, DCD, DCN, DDAH1, DDAH2, DDIT3, DDIT4, DDRGK1, DDX1, DDX3X, DDX6, DECR1, DERL1, DERL2, DES, DHCR24, DHDH, DHFR, DHODH, DHX36, DHX9, DIABLO, DLAT, DLD, DLG4, DLST, DMD, DNAH5, DNAH8, DNAJA1, DNAJB1, DNAJB9, DNAJC10, DNAJC19, DNAJC3, DNM1L, DNM2, DNM3, DNMT1, DPP4, DRD1, DRD2, DRD4, DSC2, DSC3, DSP, DSPP, DUOX1, DUOX2, DUSP1, DUSP19, DUSP6, DVL2, DYNLL1, DYRK3, E2F1, EARS2, ECE1, ECHS1, ECI1, ECI2, ECPAS, ECSIT, EDF1, EDN1, EDN3, EDNRA, EDNRB, EEF1A1, EEF2, EGF, EGFR, EGLN1, EGLN2, EGR1, EHHADH, EIF2AK1, EIF2AK2, EIF2AK3, EIF2AK4, EIF2B1, EIF2B2, EIF2B3, EIF2B4, EIF2B5, EIF2S1, EIF4E, EIF4EBP1, EIF4G1, ELAC2, ELANE, ELAVL1, ELK1, ELN, EME2, ENC1, ENDOG, ENDOV, ENG, ENO1, ENO2, ENO3, ENTPD1, EP300, EPAS1, EPHA3, EPHX1, EPHX2, EPO, EPOR, EPRS1, EPX, ERBB2, ERCC1, ERCC2, ERCC5, ERCC6, ERCC8, ERMP1, ERN1, ERO1A, ERO1B, ESR1, ESR2, ETFA, ETFB, ETFDH, ETHE1, ETS1, ETV5, EZH2, EZR, F10, F2, F2R, F2RL1, F3, F5, F7, F8, F9, FAAH, FABP1, FAM120A, FANCC, FANCD2, FANCI, FARS2, FAS, FASLG, FASN, FASTKD2, FBH1, FBN1, FBXL4, FBXW11, FBXW7, FCER2, FDXR, FECH, FGF1, FGF2, FGF21, FGF7, FGFR1, FGFR2, FH, FKBP1A, FKBP1B, FKBP4, FKBP5, FKRP, FLAD1, FLG, FLNB, FLT1, FMO1, FMO2, FMO3, FMO4, FMR1, FN1, FOS, FOSB, FOSL1, FOXL2, FOXM1, FOXO1, FOXO3, FOXO4, FOXP2, FOXP3, FOXRED1, FPR1, FTH1, FTL, FTMT, FTO, FURIN, FUS, FXN, FYN, G3BP1, G3BP2, G6PD, GAD1, GAD2, GADD45A, GADD45B, GADD45G, GAL, GAP43, GAPDH, GAREM2, GAST, GATA4, GATB, GATC, GBA1, GCDH, GCG, GCH1, GCHFR, GCK, GCLC, GCLM, GDF15, GDNF, GFAP, GFER, GFM1, GFM2, GFPT1, GGA2, GGT1, GH1, GHRL, GJA1, GJA4, GJA5, GLA, GLO1, GLP1R, GLRX, GLRX2, GLRX3, GLS2, GLUD1, GLUL, GNAI1, GNAQ, GNAS, GNB3, GNRH1, GP1BA, GP6, GPD1, GPD1L, GPHN, GPR132, GPT, GPX1, GPX2, GPX3, GPX4, GPX5, GPX6, GPX7, GPX8, GRB2, GRIA1, GRIN1, GRIN2B, GRM1, GRM5, GRN, GRP, GSK3B, GSR, GSS, GSTA1, GSTA2, GSTA3, GSTA4, GSTA5, GSTK1, GSTM1, GSTM2, GSTM3, GSTM4, GSTM5, GSTO1, GSTO2, GSTP1, GSTT1, GSTT2, GSTZ1, GTPBP3, GUCY1A1, GUCY1A2, GUCY1B1, GUSB, GYG1, GYS1, GZMB, H2AC18, H2AX, H4C16, H6PD, HABP4, HACL1, HADH, HADHA, HADHB, HAMP, HAO1, HBA1, HBA2, HBB, HBEGF, HBG1, HBG2, HCRT, HDAC1, HDAC2, HDAC3, HDAC6, HDAC9, HERPUD1, HFE, HGF, HIF1A, HIPK1, HIPK2, HK2, HLA-B, HLA-DRB1, HLA-G, HMGB1, HMGCL, HMGCR, HMOX1, HMOX2, HNF4A, HNMT, HNRNPA1, HNRNPK, HP, HPRT1, HPX, HRAS, HRH1, HRH2, HSCB, HSD11B1, HSD11B2, HSD17B10, HSD17B4, HSD17B6, HSD3B2, HSF1, HSF2, HSP90AA1, HSP90AB1, HSP90B1, HSPA13, HSPA14, HSPA1A, HSPA1B, HSPA1L, HSPA2, HSPA4, HSPA5, HSPA6, HSPA8, HSPA9, HSPB1, HSPB2, HSPB6, HSPB8, HSPD1, HSPE1, HSPG2, HSPH1, HTR1A, HTR1B, HTR2A, HTR2B, HTR2C, HTR3A, HTRA2, HTT, HYOU1, IAPP, IBA57, ICAM1, IDH1, IDH2, IDO1, IFNA1, IFNB1, IFNG, IGF1, IGF1R, IGF2, IGF2BP1, IGF2BP2, IGF2BP3, IGFBP1, IKBKB, IKBKG, IL10, IL11, IL12B, IL13, IL15, IL17A, IL18, IL18R1, IL1A, IL1B, IL1R1, IL1RAP, IL1RAPL2, IL1RN, IL2, IL23A, IL2RA, IL2RB, IL3, IL33, IL4, IL5, IL6, IL9, ILK, IMMT, INPP5D, INS, INSR, IRAK1, IREB2, IRF1, IRS1, IRS2, ISCA2, ISCU, ITGA2, ITGA4, ITGAL, ITGAM, ITGAX, ITGB1, ITGB2, ITGB3, ITGB4, ITPR1, IYD, JAG1, JAK1, JAK2, JPH2, JUN, JUNB, JUND, KATNA1, KBTBD13, KCNE1, KCNE2, KCNE3, KCNH2, KCNJ11, KCNJ2, KCNJ5, KCNMA1, KCNN4, KCNQ1, KCNQ2, KCNT1, KDM1A, KDR, KEAP1, KHSRP, KIF1B, KITLG, KL, KLF2, KLF4, KLHL41, KLK3, KLRK1, KMT2B, KNG1, KRAS, KRIT1, KRT18, KRT5, KRT8, LACC1, LALBA, LANCL1, LBP, LBR, LCAT, LCK, LCN2, LDHA, LDLR, LEP, LEPR, LGALS1, LGALS3, LIAS, LIF, LIMA1, LIMCH1, LIPC, LIPE, LMNA, LMNB1, LONP1, LONP2, LOX, LOXL2, LOXL4, LPA, LPL, LPO, LRP1, LRP2, LRRC56, LRRK2, LTA, LTF, LYN, LYRM4, MAF, MAFF, MANF, MAOA, MAOB, MAP1LC3A, MAP1LC3B, MAP2, MAP2K1, MAP2K2, MAP2K3, MAP2K4, MAP2K6, MAP2K7, MAP3K1, MAP3K4, MAP3K5, MAP3K7, MAPK1, MAPK10, MAPK11, MAPK12, MAPK13, MAPK14, MAPK3, MAPK7, MAPK8, MAPK8IP1, MAPK9, MAPKAP1, MAPKAPK2, MAPKAPK3, MAPKAPK5, MAPT, MATN1, MAX, MB, MBL2, MBP, MBTPS2, MC1R, MCL1, MCU, MDH1, MDH2, MDM2, ME1, ME2, MECP2, MEF2A, MEOX2, MET, MFN1, MFN2, MGMT, MGST1, MGST2, MICA, MICAL1, MICAL2, MICB, MICOS13, MIEF2, MIF, MIPEP, MKI67, MKNK1, MLYCD, MMAA, MME, MMP1, MMP12, MMP13, MMP14, MMP2, MMP3, MMP7, MMP8, MMP9, MMUT, MOCS1, MOCS2, MPC1, MPG, MPO, MPV17, MRPL12, MRPL3, MRPL44, MRPS14, MRPS16, MRPS2, MRPS22, MRPS23, MRPS25, MRPS28, MRPS34, MRPS7, MSH2, MSR1, MSRA, MSRB1, MSRB2, MSRB3, MT-ATP6, MT-ATP8, MT-CO1, MT-CO2, MT-CO3, MT-CYB, MT-ND1, MT-ND2, MT-ND3, MT-ND4, MT-ND5, MT-ND6, MT1A, MT2A, MT3, MTARC1, MTF1, MTFMT, MTHFR, MTIF2, MTIF3, MTO1, MTOR, MTR, MTRFR, MTRR, MUC1, MUC5AC, MUTYH, MVK, MYB, MYBPC3, MYC, MYCN, MYD88, MYH6, MYH7, MYLK, MYO9A, MYOG, NADK2, NAGLU, NALCN, NAMPT, NAPRT, NAT1, NAT2, NCAM1, NCF1, NCF2, NCF4, NDNF, NDOR1, NDRG1, NDUFA1, NDUFA10, NDUFA11, NDUFA12, NDUFA13, NDUFA2, NDUFA5, NDUFA6, NDUFA7, NDUFA8, NDUFA9, NDUFAB1, NDUFAF1, NDUFAF2, NDUFAF3, NDUFAF4, NDUFAF5, NDUFB10, NDUFB11, NDUFB7, NDUFB8, NDUFB9, NDUFC2, NDUFS1, NDUFS2, NDUFS3, NDUFS4, NDUFS5, NDUFS6, NDUFS7, NDUFS8, NDUFV1, NDUFV2, NDUFV3, NEB, NEIL1, NEIL2, NEIL3, NES, NF1, NFAT5, NFE2L1, NFE2L2, NFKB1, NFKB2, NFKBIA, NFS1, NFU1, NGB, NGF, NGFR, NKX2-1, NKX2-5, NLRP12, NLRP3, NME1, NMRAL1, NOA1, NOD1, NOD2, NOL3, NONO, NOS1, NOS1AP, NOS2, NOS3, NOSIP, NOSTRIN, NOTCH1, NOTCH3, NOX1, NOX4, NOX5, NPC1, NPM1, NPPA, NPPB, NPPC, NPR1, NPY, NQO1, NQO2, NR1H2, NR1H3, NR1H4, NR1I2, NR2C2, NR3C1, NR3C2, NR4A1, NR4A2, NRAS, NRF1, NRP1, NSF, NTF3, NTHL1, NTRK1, NTRK2, NTS, NUCLEOLIN, NUDT1, NUDT15, NUDT5, NUP153, NUP62, NUPR1, ODC1, OGDH, OGFOD1, OGG1, OGN, OLR1, OMA1, OPA1, OPRD1, OPRM1, ORAI1, OSER1, OSGIN1, OSGIN2, OSM, OTC, OXA1L, OXR1, OXSR1, OXT, OXTR, P2RX7, P2RY2, P4HB, PABPC1, PAFAH2, PAGE4, PAH, PAK1, PAK2, PAOX, PARG, PARK7, PARP1, PARP2, PC, PCCA, PCCB, PCNA, PCSK9, PDE2A, PDE3B, PDE4A, PDE5A, PDGFB, PDGFRA, PDGFRB, PDHA1, PDIA2, PDIA3, PDK1, PDK4, PDLIM1, PDLIM4, PDP1, PDPK1, PDX1, PDYN, PECAM1, PENK, PEPD, PEX11B, PEX13, PEX19, PEX5, PF4, PFKFB3, PGD, PGF, PGK1, PGR, PHB1, PHF3, PHGDH, PHYH, PI3, PIEZO1, PIGA, PIK3C2A, PIK3CA, PIK3CB, PIK3CG, PIK3R1, PIN1, PINK1, PKD1, PKM, PLA2G2A, PLA2G3, PLA2G4A, PLA2G6, PLA2G7, PLAT, PLAU, PLAUR, PLCG1, PLCG2, PLG, PLIN5, PLK1, PLK3, PML, PNKD, PNKP, PNMT, PNOC, PNPLA2, PNPLA8, PNPT1, POLB, POLG, POLR1C, POLRMT, POMC, PON1, PON2, PON3, POR, POU2F1, PPA1, PPARA, PPARD, PPARG, PPARGC1A, PPARGC1B, PPBP, PPIA, PPIF, PPIG, PPM1D, PPOX, PPP1CA, PPP1CC, PPP1R12A, PPP1R15A, PPP1R15B, PPP3CA, PPP5C, PRDX1, PRDX2, PRDX3, PRDX4, PRDX5, PRDX6, PRKAA1, PRKAA2, PRKAB1, PRKACA, PRKCA, PRKCB, PRKCD, PRKCE, PRKCG, PRKCH, PRKCQ, PRKCZ, PRKD1, PRKD2, PRKDC, PRKG1, PRKG2, PRKN, PRKRA, PRL, PRMT1, PRNP, PRODH, PRORP, PRRC2C, PSEN1, PSEN2, PSIP1, PSMA6, PSMA7, PSMC4, PSMC6, PTAFR, PTCD3, PTEN, PTGER2, PTGES, PTGES3, PTGIR, PTGIS, PTGS1, PTGS2, PTH, PTK2, PTK2B, PTPA, PTPN1, PTPN11, PTPN2, PTPN3, PTPN6, PTS, PTX3, PUS1, PVALB, PXDN, PXN, PYCR1, PYCR2, PYROXD1, QDPR, QRICH1, QRSL1, RAC1, RAC2, RAD50, RAD51, RAF1, RANBP2, RAP1A, RARA, RB1, RBCK1, RBM4, RBX1, RC3H2, RCAN1, RECQL, REL, RELA, RELB, REN, REST, RET, RETN, RHOA, RHOD, RLBP1, RNASE3, RNASEL, RNF112, ROCK1, ROCK2, RORA, RPA1, RPA2, RPE65, RPS27A, RPS3, RPS6KA1, RPS6KA4, RPS6KA5, RPS6KB1, RPTOR, RRM2B, RUNX2, RUVBL2, RXRA, RYR1, RYR2, RYR3, S100A1, S100A13, S100A8, S100A9, S100B, S1PR1, SCARA3, SCARB1, SCD, SCGB1A1, SCN1A, SCN2A, SCN4A, SCN4B, SCN5A, SCO1, SCO2, SCP2, SDC4, SDHA, SDHAF1, SDHAF2, SDHB, SDHC, SDHD, SELE, SELENOK, SELENON, SELENOP, SELENOS, SELENOT, SELL, SELP, SENP3, SERP1, SERPINA1, SERPINA3, SERPINA4, SERPINA6, SERPINB5, SERPINC1, SERPINE1, SERPINF1, SERPING1, SERPINH1, SESN1, SESN2, SESN3, SETD2, SETX, SFPQ, SFTPB, SFTPD, SFXN4, SGCB, SGK1, SHC1, SHH, SIGMAR1, SIK2, SIRPA, SIRT1, SIRT2, SIRT3, SIRT4, SIRT6, SKP1, SLC11A2, SLC12A1, SLC12A2, SLC16A1, SLC17A5, SLC18A2, SLC18A3, SLC19A3, SLC1A1, SLC1A2, SLC1A3, SLC22A5, SLC23A2, SLC25A1, SLC25A20, SLC25A27, SLC25A3, SLC25A4, SLC25A5, SLC27A2, SLC2A1, SLC2A3, SLC2A4, SLC3A2, SLC40A1, SLC4A1, SLC4A11, SLC5A7, SLC6A2, SLC6A3, SLC6A4, SLC6A6, SLC7A1, SLC7A11, SLC7A2, SLC8A1, SLC9A1, SLPI, SMAD2, SMAD3, SMAD4, SMARCA4, SMG1, SMOX, SMPD1, SMPD2, SMPD3, SMPD4, SMUG1, SNAP25, SNCA, SNTA1, SOAT1, SOCS1, SOCS3, SOD1, SOD2, SOD3, SORD, SOX9, SP1, SPAG5, SPATS2L, SPG7, SPP1, SPR, SQOR, SQSTM1, SRC, SREBF1, SREBF2, SRF, SRXN1, SST, ST3GAL4, STAR, STAT1, STAT3, STAT5A, STIM1, STING1, STIP1, STK11, STK24, STK25, STK39, STK4, STUB1, SUCLA2, SULT1A3, SUMO1, SUMO4, SUOX, SURF1, SYK, SYNPO2, SYP, SYT2, SYVN1, SZT2, TAB2, TAC1, TACR1, TACR2, TALDO1, TAOK3, TARDBP, TARS2, TAT, TBCD, TBXA2R, TECRL, TEK, TERF2, TERT, TF, TFAM, TFAP2A, TFRC, TG, TGFA, TGFB1, TGFB2, TGFB3, TGFBR1, TGFBR2, TGIF1, TGM2, TH, THBD, THBS1, THPO, TIA1, TIAL1, TIGAR, TIMELESS, TIMM22, TIMM50, TIMMDC1, TIMP1, TIMP2, TIPE1, TIPIN, TJP1, TKT, TLDC2, TLR2, TLR3, TLR4, TLR9, TMED4, TMEM126B, TMEM161A, TMEM70, TMPO, TNF, TNFAIP3, TNFRSF10B, TNFRSF11B, TNFRSF1A, TNFRSF1B, TNFSF10, TNFSF11, TNNI3, TOMM20, TOP1, TOP2A, TOR1A, TP53, TP53INP1, TP63, TP73, TPH1, TPH2, TPI1, TPK1, TPM1, TPO, TPR, TPT1, TRAF2, TRAF3, TRAF6, TRAP1, TRDN, TREM2, TREX1, TRIB3, TRIM21, TRMT10C, TRMU, TRPA1, TRPC1, TRPC3, TRPM2, TRPM4, TRPV1, TRPV4, TSC1, TSC2, TSFM, TSPO, TTC19, TTN, TTR, TUBA1B, TUBB, TUBB3, TUFM, TXN, TXN2, TXNIP, TXNRD1, TXNRD2, TYMP, TYR, TYRP1, UBA52, UBAP2L, UBB, UBC, UBE2D1, UBE2D3, UBQLN1, UCHL1, UCN, UCN2, UCN3, UCP1, UCP2, UCP3, UFL1, UGT1A1, UGT1A10, UGT1A3, UGT1A4, UGT1A5, UGT1A6, UGT1A7, UGT1A8, UGT1A9, UNC45B, UQCC2, UQCC3, UQCRB, UQCRC1, UQCRC2, UQCRFS1, UQCRQ, URM1, USP10, USP9X, UTRN, UTS2, VAMP1, VARS1, VARS2, VASP, VCAM1, VCL, VCP, VDAC1, VDR, VEGFA, VEGFC, VHL, VIM, VIP, VKORC1L1, VNN1, VPS13B, VRK2, VWF, WARS1, WARS2, WFS1, WRN, WT1, XBP1, XDH, XIAP, XPC, XPNPEP3, XRCC1, XRCC3, XRCC5, XRCC6, YAP1, YARS2, YBX1, YTHDF1, YTHDF2, YTHDF3, YWHAE, YWHAQ, YWHAZ, YY1, ZC3H12A, ZFAND1, ZFP36, ZMYND10, ZZZ3
